Source: Rummagene, which extracts columns of genes from supplementary tables. Genes are given as human symbols even where the study used another organism, and not in the table's order.

Genes (5): ACTB CDC5L B2M CDK4 MYC
Column: supp_gkv643_nar-01372-a-2015-File009.pdf-2-Primer
Caption: SUPPLEMENTARY DATA

Genes (5): CDC5L CTNNBL1 CWC15 PLRG1 PRPF19
Column: supp_gkv643_nar-01372-a-2015-File009.pdf-3-Unnamed_0
Caption: SUPPLEMENTARY DATA

Paper: PMC4538830
